Source: Rummagene, which extracts columns of genes from supplementary tables. Genes are given as human symbols even where the study used another organism, and not in the table's order.

Genes (775): PRAMEF7, SCAF1, COL18A1, PRR18, PTPRE, SLN, C1D, BMPR1A, TEX261, MUC2, RBM26, RGMA, SEMA6C, MBP, PTPRQ, PCDHB14, SLC29A4, GCLM, LRRTM1, ADGRA2, TUBA3D, SH3BP5, SIRPA, PIMREG, PKP3, FGFR4, FASTK, ARHGEF5, PSG4, RRM2B, KDSR, NUTM2G, FAM76A, GJA3, CACNA1B, BRD9, DNTTIP1, SEMA3D, AKR1C3, STAG3, FCGBP, GXYLT1, LILRB2, ALDH1B1, PEA15, WDR86, NUS1, ZNF800, CHRNA4, TNFRSF11B, KANK3, PPP1R14A, FLYWCH1, GSTT2B, LSM10, ZFAND2A, LRMDA, FAM53B, B4GALNT2, CHST5, RAMP3, EEF1A2, ZNRF1, ANKRD27, MAD1L1, RBFOX2, CELSR2, RALGAPA1, PGA3, REPS1, ARL8A, DCHS1, ETV1, HES4, CHRNA7, NBPF10, IPMK, LARP1, KRTAP5-2, STK11, TLL1, SRPX2, POLR2J2, SLC9B1, TANC1, DNAJC17, DOK7, HECW1, GRM6, FN3KRP, USP31, CD81, MYO1B, HRCT1, NMNAT2, PCYT1B, SEPTIN9, FBXO39, ZNF512B, BRF1, PAK4, TRIM73, PXMP2, CYP2A7, TMEM44, MLLT6, ZBTB2, REST, KRTAP5-4, EML4, PLEKHA7, OTOA, APOBEC3H, MAGEC1, CALHM1, RARRES1, RFPL4A, NUTM2D, MAGI3, VAX1, RSPH10B, RAB8A, STT3B, TOPBP1, D2HGDH, SH2D4B, MTRF1L, CR1, NACAD, KCP, ADSS1, MTSS2, ACOT12, CLP1, AGO1, NME7, TNFRSF21, RASSF5, PAGR1, JPH2, TIAL1, ASIC2, CST1, SOBP, TOX4, TMEM220, OR9G9, HELB, RASA4, TTC9, ZFHX3, SPTBN4, PTBP1, CD9, KLHL2, VCX, MMP21, SVBP, DLGAP4, PRB3, HNRNPCL1, TRIP12, IRX3, TRMT9B, MBTPS1, HLA-DQA1, EFHD1, ZNF83, SLC25A29, WDR36, NPTX2, KRT1, COL26A1, SEPTIN10, ALK, GALR1, UHMK1, KCNAB1, TMEM177, TDG, ZNF480, CCDC40, SRGAP2, ADAD2, GALNTL6, L1TD1, UROD, NKX3-2, RPS5, PPP3R1, VWA5B1, VWA1, TMED8, CCDC107, IRX5, THBS4, HAUS7, SYTL4, HK2, SNX31, SH2D4A, ESCO2, RUNX1T1, SNED1, TSPAN33, GALNT9, OR8B3, DSTYK, SEMA6D, SHOX, DAZL, RABL2B, IDS, CYP4F11, ESPN, ANKEF1, LAPTM4B, TMEM191C, LMO2, RNF185, PDXDC1, PPM1B, SLC23A2, RHOB, PRAMEF19, PFKFB2, OR2T33, COL4A1, HLA-C, SPOCK3, USP37, BTN3A2, KLF2, CYTH1, BARX1, SCRT1, B4GALNT4, NICOL1, LILRB3, PDIA4, FOXQ1, RFX1, RBMX, FRG2C, GABRA2, ZNF208, KLF13, ANKRD30B, TMEM245, SACS, NBPF11, OSBP2, FOSL1, UGCG, CLCNKB, RLIM, FAM171B, CCDC85C, MUC5B, SYN2, ELMO2, HEY2, PCDHB6, FAM149A, DOCK8, FRYL, SIX6, RALGPS2, SLC6A3, CITED4, PRKAR2B, PUS3, ME2, RGP1, ZNF333, IFNGR1, XPA, SORBS3, OR4C45, ADCY9, DHDDS, ECHDC3, BSN, ZNF141, YY2, FUZ, BCR, DSPP, SMAD4, FCER2, COTL1, GSDMD, PNMA6A, USP35, NFKBIA, GCM1, UBE2V1, DHRS3, KCNIP3, ZNF316, ZIC3, NOTCH1, CASZ1, METTL6, COL1A1, ABTB3, PPIA, OXCT2, CTU2, NUMBL, LEMD2, LRP5, AJAP1, CDC27, CERS4, ALYREF, IREB2, XYLT1, PPP1CB, DNMBP, TGS1, ANKLE1, DOCK7, EGFL8, NEMP2, CYP2D7, PIK3R2, SLC9C1, PANX2, KANSL1L, G0S2, HLA-DMA, ATXN2, DGCR2, TNPO1, PKD1, ZBTB41, UNC93B1, AQP12A, CACNA2D3, FGF20, IGF2BP1, FAM131C, UCK1, CES1, ATOH7, FOXJ2, KRTAP4-5, WDR41, ADRB1, KLHL24, ATAD3A, AVIL, GPA33, CROCC, DFFB, CNN3, BRSK2, SLC35E3, ZNF322, KRTAP5-5, RNF215, TMEM70, MAN2A1, SOD2, SLC22A5, HECTD2, DACT1, UPF1, CDKAL1, SNX27, ZRANB1, RRBP1, DDA1, PRODH, TPSAB1, SYT15, RSPO1, TMEM121B, PAX2, ENTR1, PRKN, CLEC18A, RAP1GAP2, ZNF268, CPT1C, NUP50, LRRC20, PCDHB8, CAP1, NBPF3, CCHCR1, EN2, IRS2, ZSCAN1, ENDOG, RABGAP1, SDC1, ACOT2, AQP7, GIGYF2, C10orf67, HERC2, ADM2, RNPEP, MUC4, FUT1, LMAN1, FBXO34, MCUR1, HEATR4, LCLAT1, OR8U8, SLC5A12, OR1D4, DNMT3L, METTL24, NDUFA6, EIF3G, TUSC1, PRKX, DTNBP1, ORC6, KIR2DL3, DCAKD, TRIM5, CCDC112, PPP2CB, MAP2K5, EMX2, MAP1B, GABBR2, WFDC3, ASPHD2, RAB3IP, GRB14, SOX11, KDM6A, ZDHHC11, KMT5A, CPLX1, HAUS3, RP1L1, ANAPC1, DNAJC25-GNG10, CFAP410, LHFPL4, ENTPD2, MESP1, SACK1H, PRB1, PSORS1C2, UBP1, SF3A3, KDM4B, MADCAM1, SCARA5, ZNF598, LHFPL5, TPSD1, SEMA6B, IGSF3, C21orf91, CYC1, TPBG, NR1D2, SPATA2, UBL3, KCNA7, DCC, TRPV2, GUCY1A2, TICAM1, SSX5, DSEL, ZNF524, JAG2, HOXA4, TNXB, EGFR, RAI1, TPRX1, PNPLA7, MEX3C, MAP2K3, NRP1, AHR, TAP2, AGMAT, KCNJ3, FBN3, TMCC3, RNASET2, CPA1, LMTK1, NDST3, PDXP, OR4C5, GIGYF1, FOXD4, USB1, AGAP6, CLTCL1, MAZ, COL4A2, SCAMP1, PRDM4, MXI1, MTERF2, MED16, PPP1R3F, BAIAP2, DENND3, PLA2G12A, ANXA8L1, CHD5, BCLAF1, CDH15, ANK1, YBX2, C9orf78, IL32, TMPRSS11E, SMTNL2, TNFAIP6, FAM161A, HLA-DQB1, CYP2D6, DGKZ, NBPF8, ANO7, PAX5, MUC20, ADARB1, LYZ, FRG1, MTARC1, HLA-DQB2, EXOC3L4, MYEOV, CISD2, NDUFB1, MSX1, NCOR1, OTOP1, PRAMEF11, RETREG1, BACH2, KIF3B, PCMTD1, FAM241A, SEC61A2, CEP44, MKNK2, AK2, BBS5, FOXO3, TBC1D2B, PNKD, RRP1, ETV5, ATOH1, RBM4, CRIM1, OBSL1, SLC16A9, TIMM23, RHPN2, HLA-DRB1, ST6GAL2, ZNF516, PIGP, SSBP3, MAP4K4, HS6ST1, ZYG11B, MDGA1, FKBP1B, AEBP1, KCNK12, PPP6R2, OPALIN, PCDHB7, ECI1, PPP1R8, FOXRED1, SLC9A4, GP6, FOXE1, CSNK1G1, F2R, PLEKHB2, KIF16B, TNS4, USP22, MZT2A, UACA, CHD2, LIAT1, ARNT, SEC63, BICDL2, MAML1, ZFYVE28, TMEM26, KIF5B, KCNJ12, GOLGA8A, GPR88, PPP2R5A, BASP1, DEFB105B, KLHL15, TBC1D28, DAP, FAM3A, MUC5AC, H2AZ2, RGPD4, FGF13, EPHA8, MYO5B, PRR33, KL, FBXW8, NT5C2, CNTNAP3, MAN1B1, TPTE, LRRC37A3, HRNR, EIF3B, ZFPM1, CERCAM, NUMA1, HTR7, ADAMTS7, CPZ, PRAMEF2, ARAP3, POTEH, SLC17A5, PAK2, HS3ST3A1, OTUD7A, LRP8, CCNA1, FOXA1, KIR2DL1, THAP5, SOX4, PDE4DIP, UBE4A, CD47, PRRC2B, ARID3A, SNX24, MFN2, CELF4, HLA-DQA2, GRWD1, SPATA31A6, RUNDC1, UBAC2, KMT2C, SMPD4, MACC1, SNAP29, GNAI1, RDH11, HOXD4, ZNF696, TRIM49, DYNLL2, KIR2DS4, BAIAP2L1, ANKRD34A, MARCHF9, IFT54, TPT1, RASL11A, GCNA, CCZ1B, LILRA6, CTBP2, TIGD5, CHAD, FUT6, PLEKHG2, LSM5, GOLGA7, KDM6B, HYOU1, RAC1, PKHD1, FBRSL1, FFAR3, CARD9, RBMXL3, IRF2BP2, FBXO36, PML, GOLGA6B, TES, PRSS21, ANKRD40, SP5, ATIC, EI24, OR1S1, FIGNL2, ZNF792, NOL9, PCNT, CNTNAP3B, SLC12A7, EDNRA, PAIP1, ASCL2, TEC, CCDC63, GGT1, WDR1, GLRA1, TSPYL1, MALL, HSPA1B, GKAP1, FAM86B1, CCDC62, KCNC3, PIM1, LYNX1, TCF19, FAM120C, HLA-A, CBX2, TSKU, P4HA2, AKR7A2, HLA-DRB5, VAV3, ITGA11, NACC2, SENP7, PILRB, KCNG1, SLC60A1, SERGEF, DIRAS1, DNAJA1, CYP21A2, OR2W3, NOC2L, KCNK1, LIN7B, CREG2, UNC93A, MUC3B, ARSD, KBTBD11, DAG1, SLC35C1, FAM174B, ZAR1, RCC1L, DHX32, RARA, WRNIP1, CCDC171, HDX, LRRC45, C1orf35, RBP4, HSPA12A
Column: pone.0087113.s004.xls-Table_S3-Table_S3_Summary_of_identified_single_nucleotide_variants
Caption: and 38X for the tumor. Over 2000 somatic single nucleotide variants (SNV) were identified (**Table S3**)  Summary of identified single nucleotide variants. (XLS)  Click here for additional data file

Genes (25): NUMA1, MDM2, ZDHHC17, ACSS3, OSBPL8, METTL25, KCNMB4, UHMK1, CNOT2, CPM, NAV3, GAS2, TMTC2, TBC1D15, LRTOMT, SYT1, RAB3IP, ZDHHC14, HELB, MGAT4C, NOS1AP, NELL1, DCDC1, ASTN1, PAWR
Column: pone.0087113.s005.xlsx-Table_S4-Unnamed_2
Caption: Breakpoint analysis of these amplified regions in the WGS data revealed 40 potential fusions (**Table S4**)  Putative fusions identified from whole genome sequencing. (XLSX)  Click here for additional data file

Genes (19): AMDHD1, NAV3, MCTP2, OS9, ZDHHC14, KCNMB4, METTL25, PAWR, SYT1, ACSS3, DDR2, ZC3H11D, MGAT4C, TBC1D15, FGD6, LRRIQ1, CCDC38, PTPRR, CEP83
Column: pone.0087113.s005.xlsx-Table_S4-Unnamed_3

Paper: PMC3914808
